Source: Rummagene, which extracts columns of genes from supplementary tables. Genes are given as human symbols even where the study used another organism, and not in the table's order.

Genes (1873): UGDH, PEX3, KDELR1, NUCLEOLIN, SRGN, CARNMT1, OSTC, ECHDC1, RTRAF, NQO1, RRS1, CAV1, TMOD3, RAB14, LETM1, GNL3, H1-0, NOLC1, HDLBP, ARPC1A, MTO1, PICALM, GRSF1, GLRX5, SPNS1, TRIM28, RPL7, HNRNPH3, SHTN1, CSDE1, RPL10A, SKIC2, PSMA2, DNAJA2, ATP1A1, LARP1, ERGIC1, PPP6R2, UGGT1, TSLIG3A, DSTN, LGALS3, METAP2, COPE, TARDBP, RO60, EIF2D, CRKL, NUDC, SREK1IP1, KIF2A, RIMOC1, HECTD1, RPL19, EEF1D, AKAP8L, SF3B6, MRPL37, LYPLA1, SEC23B, SLC1A5, RAB18, CPS1, CHCHD3, MCCC2, RAB3GAP2, MAGED2, DYNC1LI1, HADHA, RPS28, EIF4B, TCP1, GNAI3, H4C1, VPS35, PMPCA, CYP51A1, PSMD1, ESYT2, PRMT3, MYBBP1A, NUP85, HNRNPUL1, PSMD8, AURKB, DYNC1H1, MCTS1, BAZ1B, XPO5, MCM6, EMD, HLTF, ZNF622, RAN, PNPO, NDUFS8, ARF6, UBXN1, RPL21, ERP44, PRDX3, NDUFS3, VPS28, CBR1, ECI2, PPIL1, TTI1, TMEM165, ATAD1, GTPBP4, DIDO1, EXOSC6, TPI1, HMMR, RPS18, TUBAL3, EXOSC4, ISG20, C8orf33, TAX1BP1, PGP, PAICS, NCAPD2, SPAG5, MTR, EPRS1, ARHGEF2, PPAT, MRPS25, ZMYM1, AIP, EIF3A, SRP14, GDA, ACTN1, FBXO7, RFK, KRT6B, MDN1, MCM7, MSTO1, FBL, EIF3J, SLC1A3, MGST1, RPS4X, IRAG2, CPT1A, ISOC1, DDX6, STAM2, EIF3G, ATG3, BPNT1, VMP1, SPTLC1, SNRPD3, DPYSL2, REEP5, NUP88, CPSF7, CARS1, UBE2QL1, G3BP1, APEX1, CPOX, RPL27, BKGD, WDR18, CNOT10, TXLNA, HSD17B10, RAB5A, PRKAR2A, FASTKD2, MTPN, FUBP3, NIT1, MFSD12, RAD50, HNRNPH1, UBA6, TOMM40, RFC5, CDK2, ACAT1, PSMC5, SLC16A1, PLEC, NAA15, FERMT2, BLVRA, ZC3HAV1L, RPS8, POLR2H, TWF1, RPL11, UFD1, NUP133, CAST, PGAM5, UBE3C, MISP, SLC25A6, DDX46, ACTR1A, PSMG1, IREB2, OXCT1, GEMIN5, CD44, BMS1, VDAC1, PEG10, EIF3I, OLA1, RPS27L, HSPBP1, RPL32, CAPZA1, RCC1, AIFM1, RPL22, TSR1, PTBP1, IQGAP2, ANLN, GRB2, NUP107, SCAF11, DPM1, RRP7A, SPART, GLUD1, LAMB1, GEMIN4, DDX24, HDAC2, SPCS3, AMPD2, MYO1E, CUL3, EXOSC3, NUP205, CDK6, LRPPRC, USP5, PTGS2, CFL1, GNL2, PRORP, PPP1CB, BIRC6, IDI1, ESYT1, CYB5B, RPL38, PUS7, BAG2, ORC5, TUFM, RPP30, FAR1, TXNDC12, ATOX1, TSG101, GSTK1, MSN, ANAPC7, CAD, PSMD12, RTN3, TSLIG3B, RTN4, DIS3, TRIP12, SF3A1, TFG, PCYOX1, H1-2, SPR, HACL2, NUP50, ACACB, MRPL47, RHEB, TTK, UQCRC1, H3C15, NXF1, RPS3A, PREP, AP1G1, DKC1, MTAP, EIF2B2, TAP2, SPTBN1, FEN1, RPN2, ELOVL1, S100A2, CLU, EEF1A2, NUP155, OSBPL9, RPS3, GANAB, PGK1, RPS14, NCAPH, PRSS3, SLC7A6, SLC39A7, TP53BP1, KIF23, AASDHPPT, CLIC1, MYH14, SRRT, ATP5F1C, TMED10, RPS15A, EIF2B1, MT-CO2, KIF21A, MEPCE, EIF2B4, HNRNPR, AP3B1, RAB7A, TUBB8, PRMT5, ACOT9, TRIM65, SYAP1, NGDN, SLC38A2, P4HB, RAB2A, THUMPD3, DNAJB11, PUS1, NSUN2, MTHFD1L, PTPMT1, RPA3, TEX10, TUBB6, CDKN2A, RPL12, RPAP3, NUDT16L1, U2SURP, EIF2S2, NADK2, ABRACL, USP19, PBK, RSL1D1, PURB, TTC27, TOP1, HEXIM1, TRMT1, UPF1, TUBA1C, MAPRE1, RPL6, MMS19, SCARB2, UXT, JUP, ASCC3, PDCD2L, UQCR10, YWHAB, MTHFD2, CAP1, SNU13, GSPT1, ALG8, PUF60, RPS2, RALY, PDCD11, PSMC1, CHUK, CAPN2, CUL4A, RIN1, IFIT3, PPP6R3, CHAC2, EIF3E, ATP5MK, SMC4, HSD17B12, DLAT, STIP1, XRN1, NUP210, SFXN1, SBDS, IGF2BP3, CAND1, DDX23, SACK1D, DRG2, NAE1, CEP15, DDX55, ASNS, USP24, POLA1, SERPINH1, EIF3K, PFKL, SUCLA2, RBM14, TRNT1, TMEM192, PAIP1, FXR1, CTCF, VKORC1L1, BAG5, DDX18, VDAC2, PMM2, CTPS1, ELAVL1, FKBP15, TALDO1, IDH1, SSR3, TUBB, HMGA1, EIF4A2, LARP4, GFPT1, HEATR3, AIMP2, YWHAH, FAF2, UBLCP1, ERH, NIBAN2, SCAMP3, ATXN3, TAMM41, RPS21, RPL26, HSPA4, GSTM3, SHMT2, EIF3M, IPO7, NNT, RAD23A, FUBP1, PES1, MT-ATP6, GPS1, LMAN1, ENG, PMPCB, FLII, SEC61B, LIMCH1, ETFA, SLC35E1, PSMA3, STXBP3, BRIX1, LARS1, MAP4, TOE1, RPL37A, PM20D2, P4HA1, EXOSC10, EEF2, CYC1, NEK9, ATP6V1H, GFM1, MRPL4, FKBP8, SFPQ, MRRF, TMEM209, RCN2, GNB1L, PRKDC, SLC2A1, METTL2B, DHX15, EHD4, TMED9, MAPK1IP1L, PRPF40A, TGM2, SUZ12, SEC24B, DAP3, NOL9, GTF3C5, GAR1, ZNRD2, CBX3, MPC2, CYFIP1, NOP56, GNL1, UBAP2L, CCT5, XRN2, PTPN11, OTUD5, PHLDA2, AHNAK, ALDH7A1, CEP72, NUP188, PSAT1, PSMD3, PIGT, CNOT1, SEC11A, AURKA, SPTLC2, TTC1, FDPS, MOV10, NUP93, CCT3, SPECC1, RPL7A, RRP12, NPC1L1, ZNF207, RIOK1, RPL34, CYRIB, DCPS, VCP, TMEM205, PSMC4, PLS3, HM13, PRKCI, SNRPA1, RABGAP1, PSMB1, NDUFAF4, SRPRA, GSTO1, S100A6, IMPDH2, VRK2, HNRNPM, MAT2B, COPS2, CBS, FLNB, SNRPA, PLIN3, EXOSC9, SLC25A4, SCFD1, RPL31, C1orf35, SRPK1, PKM, ZW10, PRDX2, MCM4, SART1, ATP6V0A1, PSMB3, PSMG2, CNN3, NME1, RPS7, USP47, MATR3, CCT4, YWHAZ, DDX31, PSMD7, DDB1, ENO1, MKLN1, PHACTR2, ATP5F1A, YARS1, MAPRE2, DDX17, PABPC1, TLN1, PARK7, PTGES3, FKBP4, DDX56, PSME3, TARBP1, RPL35A, FBXO22, TUBGCP2, RP9, KATNAL2, PSMD2, USO1, ADI1, NOB1, TELO2, FKBP10, TBCB, SLC7A5, RANGAP1, XPO1, PTPN1, VIM, TSPO, HERC4, PLPBP, EIF5, RBM39, MRPL21, MSH2, CDC73, AK2, GBE1, SELENBP1, TMEM106B, DPYSL3, YWHAE, THOC3, CLPB, EIF6, RPL26L1, HADHB, SLC25A5, IPO9, PPA1, EIF4A1, RLIG1, XPO7, HNRNPF, TRIM25, DRG1, PLA2G4A, PNO1, DCAF7, RNPS1, ATP1B3, ANXA6, EIF4G2, SEC22B, DDX54, SND1, HDGF, SFXN3, ANKHD1, G6PD, ZMPSTE24, POLDIP2, RACK1, TOR1AIP1, PPA2, LASP1, CLPTM1L, ECHS1, EIF2A, PEBP1, GRAP, PSMC6, RPL24, IER3IP1, PSMC3, RANBP6, TOMM22, CHKA, PYCR2, TMEM97, PSME2, PHB2, TUBB3, H1-5, UBE2M, AKR1A1, GTF3C3, SEC23A, PRKCSH, RUFY1, SRSF3, SLC39A14, DDX51, TRAP1, PIK3C2A, TBL2, DCUN1D5, RFC2, CAPNS1, ARFGAP1, PRPF31, NPM1, ASMTL, PURA, HMOX2, CAT, RPS19, HUWE1, EPPK1, GMPS, PCCA, CDC37, RPS11, HARS1, CCDC6, NT5DC2, NASP, RPS25, UNC45A, ZC3HC1, RDH11, CMPK1, QRICH1, TPR, PIGU, AAR2, DNAJC21, POLD1, PRKAG1, EBP, TRIM4, OGT, POLR2A, KEAP1, DHX29, ACO2, CCAR2, LANCL1, PHB1, RPS29, PPM1G, CSRP2, RCOR1, MPST, RPL27A, PSMB4, LRRC47, UGP2, RBBP6, PIK3R4, AP2S1, MID1IP1, TRAF2, GPATCH4, PSMD4, TIMM50, PALLD, ABCD3, SERPINB6, TWF2, FASN, NONO, MRPL44, HK1, MOGS, NDFIP1, HNRNPA0, SMC1A, CCT6A, MRPS27, CDK5RAP1, SH3GL1, TOM1, NDUFA10, COPB2, FAM91A1, HADH, PFAS, OTUB1, DEK, ADA, POLD2, TMED2, MACROD1, NAP1L1, RB1CC1, MTHFD1, RTF2, RPN1, MYOF, TIMM44, SCD, MRPS34, HSP90AA1, RPLP1, ALDH18A1, MCM5, AUP1, THUMPD1, NOP2, PRPS2, RRBP1, NHLRC2, RPS23, CACYBP, CPSF6, DNM2, BCCIP, LSM12, CSK, OXA1L, DNMT1, PGRMC1, VDAC3, OSGEP, EIF2S1, KTN1, KPNA3, HACD3, RPL14, RPRD1B, POLR1B, PCBP1, SPTAN1, FSCN1, NOSIP, SRP9, MRPL39, AARS1, ARL6IP4, SORD, DDX39B, IKBIP, TARS2, SKIC3, PCID2, PCK2, BID, USP25, NPEPPS, TMEM160, DNAJC13, MYO1B, AKT2, SLC30A1, DNAJC10, COPS4, ALDOA, ERP29, CPNE3, ATP5PO, RPL29, YTHDF3, PFN1, ILF2, MAGT1, NOC3L, GRWD1, YTHDC2, UTP20, PHGDH, FKBP3, RPL10, VKORC1, SMARCA4, RANBP2, CYB5R3, DUSP12, RUVBL2, GMDS, SRSF2, RICTOR, GCN1, NDC1, ATL3, UBE2B, AP3M1, ABCE1, HDHD5, SPCS2, MBOAT7, YIF1A, PFKP, ELOC, PYGL, POLR2B, FH, UHRF1, SP1, GTPBP1, RPS9, RNH1, FANCI, H3-7, PYCR1, STT3A, SSX2IP, ATG4B, DNAJC7, PELO, USP7, SLC29A1, RPS17, SYNCRIP, IMMT, USP9X, CSNK2A2, C17orf75, COPG1, XRCC6, EEF1B2, TIPRL, ARL8B, KPNA4, PEF1, PDHA1, PLEKHA2, ABCF3, XRCC5, ITCH, CARHSP1, INF2, IDH3B, MIF, EGFR, ANKZF1, IPO4, NOL6, BZW1, UQCRQ, SEH1L, RNF126, API5, SMC3, SLC25A22, RPS6, MEMO1, MRPS21, SCARB1, ILF3, MGST3, DDX47, TOMM34, NRDC, GDI2, PNN, RAD23B, NDUFA8, PRPF19, PITHD1, RANBP1, PXN, AGK, GSK3B, MYCBP2, UBE2L3, CPNE1, ARPC3, CTTN, GLMN, VAPA, UBAP2, MON2, EFHD2, RPL13, DUT, HAUS8, TOR1AIP2, SRP54, LGALS3BP, LPCAT1, RPS5, NDUFV2, CALCOCO2, YTHDF1, VAPB, TES, CARM1, NUP43, TPP2, DERL1, CNN2, RAB13, CHORDC1, S100A10, MRPL38, CCDC50, EPS15, MCM3, FARSA, CACNA2D1, VCL, RPS27, STAT1, SEC61A1, NSA2, ACTR2, PGM3, ERAL1, MAP2K2, SNRPD2, SNX2, ALDH16A1, TMEM263, FTSJ1, RCN1, ATP6V1A, WDR26, SEC24C, NPC1, NUP160, PSME1, WDR77, INTS7, RAD21, HSPA8, BUB1B, FXR2, TARS1, SGTA, NUBP2, CHMP1A, PPIA, ITPR1, HSPD1, ASS1, CSTB, SF3B2, ZFR, DAZAP1, PTRH2, NTMT1, CCT8, POLR1A, DNPEP, POLR1C, GIGYF2, RPL9, PDE3A, PCMT1, PSMC2, PGD, PRDX6, MRPL24, CCDC71, ARL2, RIF1, PSIP1, TMEM258, RTCB, DDX39A, RIOK2, CLTC, UBE2A, DHCR7, RAB5C, TAF15, NIPSNAP2, HGS, UBE2H, EIF3L, SERBP1, LYAR, SLC16A3, B2M, PRAF2, EIF3D, SUN1, KCNAB2, HEATR1, BUB3, TMEM167A, SLC3A2, FLNA, LDHA, HSP90AB1, NMT1, CNOT9, CCDC47, HNRNPDL, MRPS22, PSMD14, L2HGDH, EIF5B, CMBL, HSD3B7, FLAD1, EEF1G, CSRP1, HSPA9, POLRMT, NBR1, ERLIN1, NCKAP1, ANXA11, HNRNPU, MRPL14, SLC38A1, MCCC1, SDC4, DDX27, RPS12, CHTOP, DBN1, NUP62, CKAP4, OPA1, IFRD2, SAMHD1, SKP1, PTPN2, LRRC40, TRMT11, ARF4, KHDRBS1, GBF1, NBN, UFC1, NDUFS7, ZC3H15, PARP1, SEC31A, EDC3, LBR, VTA1, GPHN, PEPD, TOMM70, ATP2A2, TKT, NCAPG, RPLP2, HCFC1, POP1, NSFL1C, PTCD3, BCS1L, STAM, CDC20, SLC25A10, RAB8A, TBK1, NPLOC4, NAA40, HPRT1, KNOP1, ELAC2, HAUS5, NOP58, IPO11, ANKRD17, PDIA4, GTF3C4, MINDY3, UBE3A, ADO, ADSL, MYO6, S100A4, ABCF1, WDR75, RRP1B, ACAA2, AP3D1, GPI, XPOT, S100A11, ARL6IP5, ASPH, EPB41L2, NCBP1, CRTAP, PYGB, LRRFIP1, SDCBP, SUGT1, RBM12B, BCLAF1, DENR, TXNRD1, CPPED1, DAB2, SEC61G, TOP3A, TFCP2, RPL4, NUDT21, TSEN2, GSR, DDI2, PDHB, PSAP, FARSB, SEC13, RPSA, STOML2, LDHB, CIP2A, POLR1G, RAB21, BAIAP2L1, MAP1B, TMX1, SLC25A13, AKAP8, DSP, GNAS, PCBP2, ATG7, PDCD6IP, HBS1L, MLKL, MTCH2, CLUH, PUM1, SUCLG1, RFC4, CIRSR, SNRNP70, ADSS2, TAGLN2, CAPRIN1, TXLNG, NPM3, RPS6KA3, EMG1, RPL5, DIAPH3, GTF2I, PRSS56, SF3B1, ERLIN2, PSMB6, GLRX3, UTP25, IGF2BP1, ATXN2L, HPDL, PSMD11, VASP, GSPT2, MRPS23, NCLN, MCM2, SLC35B2, LMNA, BZW2, TTR, PPP2R1A, CAPZB, DNAJA1, STAT3, CANX, GNPNAT1, AKAP12, RBBP4, COTL1, UBE4B, IQGAP1, FTSJ3, HSPH1, RPL35, RPL23, DHX37, YWHAG, HNRNPH2, RTCA, STOM, PSMA4, PDIA6, SUPT5H, PSMA1, FERMT1, TMEM33, OAT, ARAF, TSFM, DLD, OXSR1, FDFT1, CDC42, TOP2A, DNAJB1, COPB1, ANXA1, SEC16A, IARS1, RPL36, MAPKAPK3, AKAP1, PNPT1, EBNA1BP2, RUVBL1, PRDX1, MAP2K1, SURF6, IARS2, AGO2, CHD4, LRBA, PSMA5, SYNGR2, ARGLU1, GOLPH3, GTPBP6, CUL2, UTP4, USP15, PTPN12, SKIC8, CLPX, PAK1IP1, ARCN1, PACSIN3, LANCL2, MTREX, TBCD, NSF, SMCHD1, SSB, CASP8, CCNB1, LMNB1, SCCPDH, FN3KRP, PCNA, TRAFD1, CDC23, CNOT12, UCHL5, KPRP, PRKAR1A, GCAT, HDAC1, TMCO1, TNS3, TXNL1, CLK3, DDX5, NAT10, HSPA6, ITPA, AAAS, EIF2B3, GPN3, TPM3, LYPLA2, ZCCHC17, TMEM38B, NFS1, ELP1, TCOF1, IDH3A, SRI, AHCY, ATF6B, NUDCD1, RNPEP, PGRMC2, VAMP7, FADS1, SF1, RPIA, MYPN, KDELR2, SIN3A, RPS13, NUMA1, EZR, SURF4, DDX52, TIGAR, SERPINB1, PRPF38B, PSMB2, ATP5F1B, OGA, PPME1, ACBD3, H1-10, CXCR4, UBA1, UBR4, MARS2, NACA, GOLGA2, NDUFA9, TGS1, CLCC1, NT5DC1, CUL1, RABGGTB, RFC1, THOC2, UCK2, EIF3B, GCLC, LONP1, RAE1, MRPL3, DHX36, COX7A2, KIF11, DDX20, HAT1, SRM, PSMD5, UBL5, PPIB, TIMM17A, SRP68, CDC16, PSMD13, AFG3L2, CDC27, PPP2R2A, AIMP1, SACM1L, PSMD10, MRPL43, PHF5A, RAB34, WDR36, TBL3, SLC25A3, NAMPT, USP14, FASTKD4, CPSF3, SHC1, ZNF66, PSMD6, TUBA4A, FAF1, PDIA3, ACTR3, SNRPD1, CLINT1, RECQL, CDIPT, PSMB5, TRMT10C, GAPVD1, HSPA5, SMYD5, ANXA5, MAT2A, DLST, ELOB, APIP, SDHA, MYH9, DBNL, WDR6, GPD1L, RRM1, PC, FLYWCH2, ALDH1B1, ATP5MG, SMARCA5, ETF1, CKB, SF3B3, HMGCS1, CHLSN, PDCD5, NOC2L, RBM28, DYNLL2, PTDSS1, MYL6, EWSR1, NFKB2, MDH1, TUBB4A, SSR4, UQCRC2, MTFP1, EIF4G1, FUS, ACTB, ACP1, IFIT1, NDUFS1, GEMIN2, EED, DIMT1, PRKAA1, IPO5, MRPS9, RPF2, NKAP, SQSTM1, THOP1, KIF22, BST2, DYNLL1, PIGK, PON2, NHERF2, RPL8, GTF3C1, DDX1, RARS1, FMR1, CISD1, ALDOC, RNF213, MCMBP, DHX9, SLIRP, RBM25, MRPS2, TRMT112, SMARCD1, HSD17B4, TFB2M, HLA-A, ADRM1, PDS5A, SF3A3, MYDGF, TECR, PTPN23, NARS1, SNRPE, HNRNPA2B1, RAB1A, YTHDF2, G3BP2, FAM120A, MIA3, NMD3, MLEC, STX7, NIPSNAP1, HSDL2, TBC1D15, CFL2, PGLS, GATAD2A, VRK1, FHL2, RRP8, FTO, PFKM, DHFR, OGFR, SPCS1, KIF14, BRAT1, CCT2, RIPK2, UFL1, GAPDH, HP1BP3, KRT2, SRPRB, COX4I1, EDC4, CORO1C, AGTRAP, DNAJC2, TRIP6, PSMF1, LRRC59, MAEA, LUC7L3, HCCS, KPNB1, ANXA7, NIFK, DCTPP1, ITGB1, ERAP1, KARS1, EIF3F, SNX27, PFDN5, RARS2, ISOC2, TXN, DNAAF5, DHX30, MTDH, NKRF, CHERP, CDK5, SRRM2, PRDX4, SLC25A12, TSN, KLC1, KIF5B, ERO1A, KHSRP, GPRC5A, BAZ1A, DDOST, NDUFB9, RPL30, HIGD1A, CIAPIN1, ARL1, AHCTF1, WARS1, DAD1, USP10, CEBPZ, HNRNPAB, SEC24A, GATAD2B, PSMD9, SNRPF, GPD2, CS, GOLGB1, PRDX5, ABCB7, LSM4, ATP5PD, NT5C2, ARHGAP33, ATRIP, GOLT1B, LAMP1, PA2G4, CISD2, LMAN2, RBBP7, TTLL12, HSPA4L, COPS3, PRPS1, DNAJC11, POLR2C, VPS26A, SOAT1, CDK4, CNDP2, PLCG1, EFTUD2, PRPF6, TNPO3, THEM6, ABCF2, MRI1, ITPR3, TMT1A, DDX21, KDM1A, ADISSP, CIAO1, DIAPH1, KLHDC4, TUBB4B, TRIM32, DARS1, PPP2R5C, ACOT7, DDX28, UBE2I, TRABD, ZNF768, BTF3, COX17, RPS15, THADA, PDCD4, CSE1L, SLC30A7, PDE12, HGH1, GGCT, UPP1, TUBGCP3, ATAD3A, CDC5L, HNRNPK, MRPL22, ILK, SEC63, DARS2, PRSS21, BASP1, ATXN10, COASY, ATAD3B, LAMP2, RPL15, LAMC1, COXFA4, TAP1, GLOD4, YWHAQ, SRP72, TSPYL1, SMC2, VIRMA, COPA, RELA, TP53RK, DUS3L, TXNDC5, ATP1B1, TRIP13, CPSF2, PCLAF, RCC2, IMPDH1, DDX41, SLC25A1, HAUS7, SNRNP200, SCYL2, HSP90B1, EIF4A3, NCDN, ACTG1, ATL2, KIF20A, TK1, ATP5PB, CHP1, GRPEL1, CNBP, STRAP, MRPS35, ABCD1, ACACA, TUBA1B, VARS1, ELP3, FNDC3A, SLC25A11, PLAA, GART, CKAP5, RFC3, PCCB, PI4K2A, NHP2, MAP7, RPP40, BSG, CYP27B1, MED23, NAF1, GCLM, NUFIP2, WBP2, C1QBP, TFRC, MYO1C, PRMT1, RPL18, AP2M1, U2AF2, AHSA1, CYBA, CCT7, EIF1, ZC3HAV1, CD63, NIBAN1, PRRC2C, UBE2O, RPL23A, MTA2, RPS24, TCAF1, CEBPB, KIF2C, HYOU1, PPP6C, CNP, UMPS, WDR3, OTUD6B, RAB10, ELOVL5, TCERG1, NFASC, PDCD6, DUS2, DNM1L, HNRNPD, TPT1, TNPO1, APRT, VBP1, AGPS, EIF4E, RPL7L1, RBX1, HK2, SNTB2, MOCOS, MRPL15, TPM4, HNRNPL, RPL18A, EXOSC2, TMEM43, COMT, LGALS1, RPL28, LAS1L, CALU, MPDU1, PPP5C, RPS16, RPS20, TM4SF1, CTNND1, MSH6, ACTL6A, TMPO, UBTF, RER1, RBM34, GSTP1, PRPF8, SSR1, POR, BAX, HSPB1, TPX2, ALYREF, TYMS, HNRNPA3, COPZ1, PLD3, STT3B, ACSL3, FAU, APOBEC3C, YBX1, PFN2, GCDH, PLK1, PAPSS1, SLK, PABPC4, ISG15, KRT18, ARF5, YBX3, ACLY, WDR5, MAP2K3, SFN, TMEM126A, RPL3, GOPC, TAPBP, PPP2R5D, KPNA2, PSMA6, ACTN4, POLR2L, YRDC, ADAR, FLOT2, METAP1, SEC23IP
Column: EMBR-20-e48014-s004.xlsx-Ube2QL1_APEX2_LabelM-Gene_names
Caption: Source Data for Figure 4  Click here for additional data file

Paper: PMC6776906
